Paper: PMC13632250
Source: Rummagene, which extracts columns of genes from supplementary tables. Genes are given as human symbols even where the study used another organism, and not in the table's order.

Column: mmc1.pdf-1-REN
Genes (12): C2 C6orf15 CCL5 CST7 CXCL5 FGF19 FGFR3 NOTUM RNASE6 SPINK4 TGFBI WNT11

Column: mmc2.xlsx-LFQ_intensities_filtered-Unnamed_0; mmc2.xlsx-Differential_expression-protein
Genes (493): A1BG A2M A2ML1 ACAN ACE ACE2 ACP3 ACP7 ADAM9 ADAMTS1 ADAMTSL5 ADGRE5 ADGRG1 ADM AFM AFP AGRN AGT AIMP1 AKR1B10 ALCAM ALKAL1 AMBP ANG ANGPTL4 ANOS1 ANXA1 ANXA2 AOC1 APCS APOA1 APOA2 APOA4 APOB APOC1 APOC3 APOD APOE APOH APOM APP ATRN AZGP1 BMP1 BMP2 BMP4 BMP6 BMP7 BPIFA1 BPIFB1 BTD C1QBP C1RL C2 C3 C4A C6orf15 C8G C9 CA11 CA6 CALCB CCDC126 CCDC134 CCDC80 CCK CCL15 CCL20 CCL24 CCL28 CCL5 CCN1 CCN2 CCN3 CD14 CD44 CD55 CDSN CEMIP CFB CFD CFI CGREF1 CHI3L1 CILP2 CLEC3B CLU COCH COL10A1 COL14A1 COL17A1 COL18A1 COL1A1 COL1A2 COL2A1 COL3A1 COL4A1 COL4A2 COL6A1 COL6A2 COMP COPA CP CPA4 CPQ CREG1 CRISPLD1 CRISPLD2 CSF2RA CST1 CST3 CST6 CST7 CTHRC1 CTSB CUTA CX3CL1 CXADR CXCL1 CXCL10 CXCL16 CXCL2 CXCL3 CXCL5 CXCL6 DCD DEFA1 DEFA5 DEFB1 DHRS11 DKK1 DKK3 DKK4 DMBT1 DMKN DNASE1 DNASE1L2 DPP4 DPP7 DPT ECM1 EDN1 EDN2 EFEMP1 EFEMP2 EFNA1 EFNA4 EGFR EMC10 ENDOD1 ENTPD6 EPDR1 ERAP1 ERAP2 ERBB3 EREG ERVMER34-1 F10 F2 F3 F5 FAM3A FAM3B FAM3C FAM3D FAS FBLN1 FBLN5 FBN1 FBN2 FGA FGB FGF19 FGFBP1 FGFR3 FGG FGL2 FMOD FN1 FOLR1 FSTL1 FSTL3 FSTL4 FUCA2 GAL GAS6 GC GDF11 GDF15 GPI GPLD1 GPR15LG GPX3 GRN GUCA2A HDGF HGFAC HLA-E HMGB1 HMGB2 HP HPSE HPX HRG HSPG2 HTRA1 IDE IFNAR2 IGF1 IGFBP1 IGFBP2 IGFBP3 IGFBP4 IGFBP5 IGFBP6 IGFBP7 IGFBPL1 IGFL1 IGLL5 IHH IL17C IL18 IL1R2 IL1RAP IL1RN IL36G IL36RN IL37 IL6ST INHBA INHBB INS ISG15 ITGBL1 ITIH1 ITIH2 ITIH3 ITIH4 ITM2B JCHAIN KLK1 KLK10 KLK11 KLK12 KLK13 KLK14 KLK5 KLK6 KLK7 KLK8 LACRT LAD1 LAMA1 LAMA2 LAMA4 LAMA5 LAMB1 LAMB2 LAMB3 LAMB4 LAMC1 LAMC2 LCN1 LCN15 LCN2 LGALS1 LGALS3 LGALS3BP LGI3 LIF LIPG LIPH LOX LOXL1 LOXL2 LOXL4 LRG1 LRP8 LTBP1 LTBP3 LTBP4 LUM MAN2B2 MANF MATN2 MATN3 MDK MET METRN METRNL MFAP2 MFGE8 MIA MIF MMP1 MMP10 MMP11 MMP2 MMP7 MST1 MUC1 MUC13 MUC5AC MUC5B MUCL1 MXRA5 MYDGF NAMPT NAXE NBL1 NDNF NECTIN1 NECTIN4 NELL2 NENF NHLRC3 NID1 NID2 NOG NOTUM NPC2 NPNT NPTX1 NPTX2 NPW NRCAM NRP1 NRP2 NTN4 NUCB1 NUCB2 OAF OLFML2A OLFML3 PAM PAPLN PCOLCE PCOLCE2 PCSK1N PCSK5 PCSK6 PCSK9 PDGFA PF4 PI3 PIGR PIP PKDCC PLA2G10 PLA2G2A PLA2G7 PLAT PLAU PLG PLOD3 PLTP PM20D1 PON2 PPBP PPIB PRAP1 PRB3 PROS1 PRR4 PRSS12 PRSS2 PRSS22 PRSS23 PRSS8 PSAPL1 PTK7 PTPRS PVR PXDN QPCT QSOX1 RARRES2 REG4 REN RNASE1 RNASE4 RNASE6 RNASE7 RNASET2 RNPEP RSPO1 RTBDN S100A4 S100A7 S100A8 S100A9 SAA4 SBSN SCG5 SCGB1D1 SCGB1D2 SCGB2A1 SCGB2A2 SCPEP1 SDC1 SDC4 SECTM1 SELENOP SEMA3A SEMA3B SEMA3C SEMA3F SEMA3G SEMG1 SERPINA1 SERPINA12 SERPINA3 SERPINA4 SERPINB1 SERPINE1 SERPINE2 SERPINF1 SERPINF2 SERPING1 SERPINI1 SFN SLIT1 SLIT2 SLPI SMOC1 SMOC2 SMPD1 SMPDL3A SMPDL3B SNED1 SOD3 SORL1 SOSTDC1 SPARC SPARCL1 SPINK1 SPINK4 SPINK5 SPINT1 SPOCK2 SPON1 SRPX SRPX2 ST6GAL1 STC1 STC2 TCN1 TCN2 TF TFF1 TFF2 TFF3 TFPI TFRC TGFA TGFB1 TGFBI TGFBR2 TGFBR3 THBS1 THBS2 THSD4 TIMP1 TIMP2 TIMP3 TIMP4 TINAGL1 TMPRSS2 TMPRSS4 TNC TNFRSF11B TNFRSF1A TNFRSF1B TNFRSF6B TNFSF15 TSKU TTR TUFT1 TWSG1 TXNDC16 ULBP2 VASN VCAN VEGFA VGF VSTM2L VWA1 VWA2 WFDC2 WNT11 XYLT1 XYLT2 ZG16B

Column: mmc3.xlsx-LFQ_intensities_filtered-Unnamed_0; mmc3.xlsx-Differential_expression-protein
Genes (420): A2M A2ML1 ACAN ACE ACP3 ACP7 ADAM9 ADAMTS1 ADAMTS15 ADGRE5 ADGRG1 ADM AFM AFP AGRN AGT AHSG AIMP1 ALB ALCAM AMBP AMY1A ANG ANXA1 ANXA2 AOC1 APOA1 APOA2 APOA4 APOB APOC1 APOC3 APOD APOE APOH APP ATRN AZGP1 AZU1 B2M BMP1 BMP4 BMP7 BMPER BPIFA1 BPIFB1 BPIFB2 BPIFB4 BTD C1QBP C1RL C2 C3 C4A C9 CA6 CAMP CCL15 CCL20 CCL24 CCN1 CCN2 CCN3 CD14 CD44 CD55 CDSN CEMIP CFB CFD CFI CGREF1 CHI3L1 CILP2 CLEC3B CLU CNMD COCH COL14A1 COL18A1 COL1A1 COL1A2 COL27A1 COL4A2 COL4A6 COL6A1 COMP COPA CP CPA4 CPQ CREG1 CSH1 CST1 CST2 CST3 CST6 CTHRC1 CTSB CTSD CUTA CXADR CXCL1 CXCL16 CXCL3 CXCL5 DCD DEFA5 DIPK2A DKK1 DKK3 DKK4 DMBT1 DMKN DNASE1 DPP4 DPP7 ECM1 EFNA1 EGFR ELANE EMC10 ENDOD1 ENTPD6 EPDR1 ERAP1 EREG ERVMER34-1 F10 F2 F5 FAM3C FAS FBLN1 FBLN2 FBLN5 FCGBP FGA FGB FGF19 FGF9 FGFBP1 FGFR3 FGG FMOD FN1 FSTL1 FSTL3 FUCA2 GAL GAS6 GC GDF15 GPI GPLD1 GPX3 GRN GSN GUCA2A HDGF HLA-E HLA-G HMCN1 HMGB1 HMGB2 HP HPSE HPX HRG HSPG2 HTN3 HTRA1 IDE IFNAR2 IGF1 IGF2 IGFBP2 IGFBP3 IGFBP4 IGFBP5 IGFBP6 IGFBPL1 IGLL5 IL18 IL1R2 IL1RAP IL1RN IL36G IL37 IL6ST INHBB INS ITIH1 ITIH2 ITIH3 ITIH4 ITM2B JCHAIN KLK1 KLK10 KLK11 KLK14 KLK6 KLK7 KNG1 LACRT LAD1 LAMA1 LAMA2 LAMA3 LAMA4 LAMA5 LAMB1 LAMB3 LAMC1 LAMC2 LCN1 LCN15 LCN2 LGALS1 LGALS3 LGALS3BP LIF LIPG LIPH LOX LOXL1 LOXL2 LRG1 LRP8 LTBP1 LTBP3 LTBP4 LTF LUM LYZ MAN2B2 MANF MATN2 MATN3 MDK MET METRN METRNL MFAP2 MFGE8 MIA MIF MMP1 MMP11 MMP2 MMP7 MMP9 MST1 MUC5AC MUC5B MUCL1 MXRA5 MYDGF NAMPT NAXE NBL1 NECTIN1 NECTIN4 NELL2 NENF NHLRC3 NID1 NID2 NOG NOTUM NPC2 NPNT NRP1 NRP2 NUCB1 NUCB2 OAF OLFML3 OPRPN PAM PCOLCE2 PCSK5 PCSK6 PCSK9 PDGFA PDGFRL PI3 PIGR PIP PKDCC PLA2G2A PLAU PLG PLOD3 PLTP PON2 PPIA PPIB PRAP1 PRB3 PRH2 PROS1 PRR4 PRSS12 PRSS2 PRSS22 PRSS23 PRSS8 PRTN3 PSAPL1 PTK7 PTX3 PVR PXDN QPCT QSOX1 RARRES2 RBP4 REG4 REN RNASE1 RNASE4 RNASE6 RNASE7 RNASET2 RNPEP RSPO1 S100A4 S100A7 S100A8 S100A9 SBSN SCGB1D2 SCPEP1 SDC1 SDC4 SECTM1 SEMA3A SEMA3B SEMA3C SEMA3F SEMG1 SERPINA1 SERPINA12 SERPINA3 SERPINA5 SERPINA7 SERPINB1 SERPINC1 SERPIND1 SERPINE1 SERPINE2 SERPINF1 SERPINF2 SERPING1 SERPINI1 SFN SLIT1 SLPI SLURP2 SMOC1 SMOC2 SMPD1 SMPDL3A SMPDL3B SMR3B SOD3 SORL1 SOSTDC1 SPARC SPINK4 SPINK5 SPINT1 SPON1 SPRR2A SRPX SRPX2 ST6GAL1 STC2 TCN2 TF TFF1 TFF2 TFF3 TFPI TFRC TGFA TGFB1 TGFBI TGFBR2 TGFBR3 THBS1 THBS2 TIMP1 TIMP2 TIMP3 TIMP4 TINAGL1 TLL2 TNC TNFRSF11B TNFRSF1A TNFRSF1B TNFSF15 TOR2A TSKU TWSG1 ULBP2 VASN VCAN VEGFA VGF VTN VWA1 VWA2 WFDC2 XYLT1 XYLT2 ZG16B

Column: mmc3.xlsx-LFQ_intensities_whole_dataset-Unnamed_0
Genes (2347): A2M A2ML1 AAMDC AAMP AARS1 ABCA12 ABCA4 ABCB6 ABCE1 ABCG2 ABHD14A ABHD14B ABI1 ACAA1 ACAA2 ACADVL ACAN ACAT1 ACAT2 ACE ACER1 ACIN1 ACLY ACO1 ACO2 ACOT7 ACOX1 ACOX3 ACP1 ACP3 ACP6 ACP7 ACTA1 ACTA2 ACTB ACTBL2 ACTL6A ACTN1 ACTN4 ACTR1A ACTR2 ACTR3 ACVR1B ACY1 ACYP1 ADAM10 ADAM15 ADAM17 ADAM19 ADAM22 ADAM9 ADAMTS1 ADAMTS15 ADAR ADGRE5 ADGRG1 ADGRG6 ADGRL1 ADH5 ADISSP ADK ADM ADPRS ADSL ADSS2 AFDN AFG2B AFM AFP AGA AGAP2 AGBL2 AGFG1 AGL AGO1 AGO2 AGR2 AGRN AGT AGTRAP AHCY AHCYL1 AHNAK AHNAK2 AHSA1 AHSG AIFM1 AIMP1 AIP AK1 AK2 AKR1A1 AKR1B1 AKR1C2 AKR1C3 AKR1E2 AKR7A2 ALAD ALB ALCAM ALDH16A1 ALDH1A1 ALDH1L1 ALDH2 ALDH3A1 ALDH3A2 ALDH7A1 ALDH9A1 ALDOA ALDOC ALG6 ALOX12B ALOX15B ALOXE3 ALYREF AMBP AMPD2 AMY1A ANG ANKRD11 ANKRD17 ANO10 ANP32A ANP32B ANP32E ANXA1 ANXA11 ANXA2 ANXA3 ANXA4 ANXA5 ANXA6 ANXA7 AOC1 AP1B1 AP1G1 AP1M2 AP2A1 AP2B1 AP2M1 AP2S1 APCDD1 APEH APEX1 API5 APLP2 APMAP APOA1 APOA2 APOA4 APOB APOC1 APOC3 APOD APOE APOH APP APRT ARAP1 ARCN1 AREG ARF1 ARF4 ARF5 ARF6 ARFIP1 ARG1 ARHGAP1 ARHGDIA ARHGEF37 ARL3 ARPC1B ARPC2 ARPC3 ARPC4 ARPC5 ARPC5L ARRDC1 ARSA ASAH1 ASAP2 ASL ASNS ASPRV1 ASS1 ATF6 ATF6B ATG3 ATIC ATOX1 ATP12A ATP1A1 ATP1B1 ATP1B3 ATP2A2 ATP5F1A ATP5F1B ATP5F1D ATP5MG ATP6AP1 ATP6AP2 ATP6V0A1 ATP6V0D1 ATP6V1A ATP6V1B2 ATP6V1E1 ATP6V1H ATRN ATXN10 ATXN2L AZGP1 AZU1 B2M B3GAT3 B3GNT2 B3GNT3 B3GNT7 B4GALT1 B4GALT4 B4GALT5 B4GAT1 BACE2 BAG3 BAG6 BAIAP2 BANF1 BAX BBOX1 BBS1 BCAM BCAP31 BCAR1 BCLAF1 BHMT BKGD BLMH BLVRA BLVRB BMP1 BMP4 BMP7 BMPER BOLA2B BPIFA1 BPIFB1 BPIFB2 BPIFB4 BPNT1 BPNT2 BRD4 BROX BSG BTD BTN1A1 BTN3A2 BUB3 BZW1 BZW2 C11orf68 C1GALT1C1 C1QBP C1R C1RL C1orf116 C2 C3 C4A C6orf47 C7orf57 C9 CA12 CA2 CA6 CAB39 CACHD1 CACYBP CAD CADM4 CALM1 CALML3 CALML5 CALR CALU CAMK2D CAMP CAND1 CANT1 CANX CAP1 CAPG CAPN1 CAPN2 CAPNS1 CAPNS2 CAPRIN1 CAPZA1 CAPZA2 CAPZB CARD14 CARHSP1 CARM1 CARS1 CASK CASP14 CASP6 CAST CAT CBR1 CBR3 CBX3 CCAR2 CCDC124 CCDC6 CCDC88B CCL15 CCL20 CCL24 CCN1 CCN2 CCN3 CCS CCT2 CCT3 CCT4 CCT5 CCT6A CCT7 CCT8 CD109 CD14 CD276 CD2AP CD320 CD44 CD46 CD47 CD55 CD58 CD59 CD81 CD9 CD99L2 CDC37 CDC42 CDC42BPB CDC50B CDC5L CDCP1 CDH1 CDH11 CDH17 CDH2 CDH3 CDSN CDV3 CEACAM5 CELSR2 CEMIP CEMIP2 CEP152 CERS4 CFAP36 CFAP44 CFB CFD CFDP1 CFI CFL1 CGREF1 CHCHD2 CHGB CHI3L1 CHID1 CHMP1B CHMP2A CHMP4B CHMP4C CHORDC1 CIAPIN1 CILP2 CIRBP CISD2 CKAP4 CKAP5 CKB CKMT1B CLDN3 CLEC3B CLEC4F CLIC1 CLIC3 CLIC4 CLINT1 CLIP1 CLN5 CLPTM1 CLPX CLSTN1 CLSTN3 CLTA CLTB CLTC CLU CLUH CMBL CMPK1 CNBP CNDP2 CNMD CNN2 CNN3 CNOT1 CNOT12 CNP CNPY2 COA4 COASY COCH COL14A1 COL18A1 COL1A1 COL1A2 COL27A1 COL4A2 COL4A6 COL6A1 COLGALT1 COMP COPA COPB1 COPB2 COPE COPG1 COPS2 COPS4 COPS6 COPS8 COPZ1 CORO1A CORO1B CORO1C COTL1 COX16 COX17 COX5A COX5B COX7A2 CP CPA4 CPD CPE CPNE1 CPNE3 CPOX CPQ CPS1 CPSF6 CPVL CRABP2 CREBRF CREG1 CRELD1 CRIM1 CRKL CRNN CROCC CRYBG1 CRYZ CS CSDE1 CSE1L CSH1 CSK CSPG4 CSRP1 CST1 CST2 CST3 CST6 CSTA CSTB CSTF1 CSTF2 CTBP1 CTBS CTH CTHRC1 CTNNA1 CTNNB1 CTNND1 CTPS1 CTSA CTSB CTSC CTSD CTSG CTSH CTSL CTSS CTSV CTSZ CTTN CUL3 CUTA CXADR CXCL1 CXCL16 CXCL3 CXCL5 CYB5A CYB5R2 CYB5R3 CYC1 CYCS CYFIP1 CYP3A4 CYRIB CYSRT1 CZIB DAD1 DAG1 DAPK1 DARS1 DAZAP1 DBI DBN1 DBNL DCBLD1 DCBLD2 DCD DCDC2C DCPS DCTN1 DCTN2 DCTPP1 DCXR DDAH1 DDAH2 DDB1 DDB2 DDOST DDR1 DDRGK1 DDT DDX1 DDX10 DDX17 DDX21 DDX39B DDX3X DDX42 DDX5 DDX6 DECR1 DEFA5 DENND1A DERA DES DFFA DGCR2 DHCR24 DHCR7 DHRS1 DHX15 DHX9 DIABLO DIAPH1 DIP2B DIPK2A DKK1 DKK3 DKK4 DLG1 DLK2 DLST DMBT1 DMKN DMXL1 DNAH17 DNAH8 DNAJB1 DNAJB11 DNAJB9 DNAJC10 DNAJC8 DNASE1 DNASE2 DNM1L DNM2 DNMT1 DNPEP DPEP1 DPH5 DPM3 DPP3 DPP4 DPP7 DPY30 DPYS DPYSL2 DRG1 DSC1 DSC2 DSC3 DSE DSG1 DSG2 DSG3 DSG4 DSP DSTN DTD1 DUSP14 DUSP23 DUSP3 DUT DYNC1H1 DYNLL2 DYNLRB1 DYSF EBP ECHS1 ECI1 ECM1 ECPAS EDF1 EEA1 EEF1A1 EEF1A2 EEF1B2 EEF1D EEF1G EEF2 EFCAB12 EFCC1 EFHD2 EFNA1 EFNA3 EFNA5 EFNB1 EFNB2 EFTUD2 EGF EGFR EHD1 EHD4 EIF1 EIF2A EIF2AK2 EIF2B4 EIF2S1 EIF2S2 EIF2S3 EIF3A EIF3B EIF3C EIF3D EIF3E EIF3F EIF3G EIF3H EIF3I EIF3K EIF3L EIF3M EIF4A1 EIF4A2 EIF4A3 EIF4B EIF4E EIF4G2 EIF4H EIF5 EIF5A EIF5B EIF6 ELANE ELAVL1 ELOB ELOC EMC1 EMC10 EMD EML2 ENDOD1 ENO1 ENO2 ENOPH1 ENTPD6 EPB41L2 EPCAM EPDR1 EPHA1 EPHA2 EPHB2 EPHB3 EPHB4 EPHB6 EPHX3 EPPK1 EPRS1 EPS15 EPS15L1 EPS8 EPS8L1 EPS8L2 ERAP1 ERBB2 EREG ERG28 ERLEC1 ERLIN2 ERMP1 ERO1A ERP29 ERP44 ERVMER34-1 ESD ESYT1 ESYT3 ETF1 ETFB ETHE1 EVPL EWSR1 EXOC2 EXT1 EXT2 EXTL2 EZR F10 F11R F2 F5 FABP1 FABP5 FAF1 FAH FAHD2A FAM171A1 FAM20B FAM234A FAM3C FARSB FAS FASN FAT1 FBL FBLN1 FBLN2 FBLN5 FCGBP FDPS FEN1 FER FGA FGB FGF19 FGF9 FGFBP1 FGFR3 FGFR4 FGFRL1 FGG FH FHL1 FHL2 FIP1L1 FKBP10 FKBP11 FKBP1A FKBP2 FKBP3 FKBP4 FKBP9 FLNA FLNB FLNC FMOD FN1 FRAS1 FRMD4B FSCN1 FSD1 FSTL1 FSTL3 FTH1 FUBP1 FUBP3 FUCA1 FUCA2 FURIN FUS FUT4 FUT8 FZD6 G3BP1 G6PD GAA GABARAPL2 GAL GALC GALK1 GALM GALNS GALNT1 GALNT10 GALNT12 GALNT18 GALNT2 GALNT3 GALNT4 GALNT5 GALNT6 GALNT7 GANAB GAPDH GARS1 GART GAS6 GATM GBA1 GBA2 GBA3 GBE1 GBP2 GC GCA GCC1 GCC2 GCLC GCN1 GCNT1 GCNT3 GCSH GDA GDF15 GDI1 GDI2 GDPD3 GET3 GFPT1 GFUS GGCT GGH GIPC1 GLA GLB1 GLG1 GLIPR2 GLO1 GLOD4 GLRX GLRX3 GLUD1 GLUL GM2A GMDS GMFB GMPR2 GMPS GNA11 GNA13 GNA15 GNAI2 GNAI3 GNAS GNB1 GNB2 GNG12 GNPDA1 GNPNAT1 GNPTAB GNPTG GNS GOLM1 GOT1 GOT2 GPA33 GPC1 GPC4 GPHN GPI GPLD1 GPNMB GPR180 GPRC5A GPS1 GPT GPX3 GPX4 GRB2 GRHPR GRN GRPEL1 GSDMA GSKIP GSN GSPT1 GSR GSS GSTK1 GSTO1 GSTP1 GTF2A1 GTF2F2 GUCA2A GXYLT1 GYG1 H1-0 H1-5 H2AC12 H2AC21 H2AX H2AZ1 H2BC10 H2BC11 H3-3B H3-7 H4C16 HADH HADHB HAGH HAL HARS1 HBA2 HBB HCFC1 HDAC7 HDGF HDLBP HEBP1 HEBP2 HECTD1 HELZ2 HEPH HEXA HEXB HFE HGS HINT1 HIP1 HIP1R HK1 HLA-A HLA-B HLA-C HLA-E HLA-G HMBS HMCN1 HMGA1 HMGB1 HMGB2 HMGB3 HMGCS1 HMOX1 HMOX2 HNRNPA0 HNRNPA1 HNRNPA2B1 HNRNPA3 HNRNPAB HNRNPC HNRNPD HNRNPDL HNRNPF HNRNPH1 HNRNPH3 HNRNPK HNRNPL HNRNPM HNRNPR HNRNPU HP HPRT1 HPSE HPX HRG HS6ST1 HS6ST2 HSD17B10 HSD17B4 HSF1 HSP90AA1 HSP90AB1 HSP90B1 HSPA13 HSPA1A HSPA1L HSPA4 HSPA4L HSPA5 HSPA6 HSPA8 HSPA9 HSPB1 HSPBP1 HSPD1 HSPE1 HSPG2 HSPH1 HTN3 HTRA1 HTRA2 HUWE1 HYOU1 IAH1 IARS1 ICAM1 ICAM2 ICOSLG IDE IDH1 IDI1 IDS IDUA IFI30 IFNAR2 IGBP1 IGF1 IGF2 IGF2R IGFBP2 IGFBP3 IGFBP4 IGFBP5 IGFBP6 IGFBPL1 IGLL5 IGSF3 IGSF8 IGSF9 IL17RE IL18 IL1R2 IL1RAP IL1RN IL27RA IL36G IL37 IL6ST ILF2 ILF3 IMPA1 IMPA2 IMPDH2 INHBB INS IPO4 IPO5 IPO7 IPO9 IQCB1 IQGAP1 IQGAP2 IRGQ ISOC1 IST1 ITFG1 ITGA6 ITGB1 ITGB4 ITIH1 ITIH2 ITIH3 ITIH4 ITM2B IVL JAG1 JCHAIN JMJD8 JPT1 JPT2 JUP KARS1 KCTD12 KHDRBS1 KHSRP KIAA0319L KIF23 KIF5B KIF7 KITLG KLHL18 KLK1 KLK10 KLK11 KLK14 KLK6 KLK7 KNG1 KPLCE KPNA2 KPNA3 KPNA4 KPNB1 KPRP KRT13 KRT18 KRT72 KRT78 KRT80 KRTAP13-1 KRTAP24-1 KRTAP8-1 KTI12 KTN1 L1CAM LACRT LACTB2 LAD1 LAMA1 LAMA2 LAMA3 LAMA4 LAMA5 LAMB1 LAMB3 LAMC1 LAMC2 LAMP1 LAMP2 LAMTOR3 LANCL1 LAP3 LARP1 LARP4B LARS1 LASP1 LCMT1 LCN1 LCN15 LCN2 LCP1 LDHA LDHB LDLR LFNG LGALS1 LGALS3 LGALS3BP LGALS4 LGALS7B LGALSL LGMN LHCGR LHPP LIF LIMA1 LIPA LIPG LIPH LMAN1 LMAN2 LMBR1L LMNA LMNB1 LMNB2 LMO7 LNPEP LORICRIN LOX LOXL1 LOXL2 LPP LRBA LRG1 LRIG1 LRP11 LRP4 LRP5 LRP6 LRP8 LRPAP1 LRRC15 LRRC59 LSAMP LSM2 LSM3 LSM4 LSM7 LSR LTA4H LTBP1 LTBP3 LTBP4 LTF LUC7L2 LUM LY6G6C LY75 LYN LYPLA1 LYPLA2 LYPLAL1 LYZ LZIC M6PR MAB21L4 MACF1 MACROH2A1 MAD2L1 MAGOH MAGT1 MAL2 MAN1A2 MAN1B1 MAN2A1 MAN2A2 MAN2B1 MAN2B2 MAN2C1 MANBA MANF MANSC1 MAP1B MAP1LC3B MAP4 MAPK1 MAPK13 MAPK14 MAPK15 MAPK3 MAPRE1 MARCKS MARCKSL1 MARS1 MAT2A MAT2B MATN2 MATN3 MATR3 MBD2 MBOAT2 MBTPS1 MCFD2 MCM2 MCM3 MCM6 MDH1 MDH2 MDK ME1 MELTF MEMO1 MESD MET METRN METRNL MFAP2 MFGE8 MGAT1 MGAT2 MGAT4B MGAT5 MGST2 MIA MIA3 MICA MICAL3 MICB MIEN1 MIF MINK1 MINPP1 MISP MIX23 MKI67 MLEC MLF2 MLH3 MMP1 MMP11 MMP14 MMP15 MMP2 MMP7 MMP9 MOB1A MOV10 MPO MPRIP MPZL1 MROH6 MSH5 MSLN MSN MST1 MT-CO2 MTA2 MTAP MTHFD1 MTPN MUC2 MUC5AC MUC5B MUCL1 MVD MVP MXRA5 MYADM MYDGF MYG1 MYH10 MYH11 MYH14 MYH9 MYL12A MYL6 MYL9 MYLK2 MYO1C MYO6 MYT1L NAA50 NACA NADSYN1 NAGA NAGK NAGLU NAMPT NANS NAP1L1 NAP1L4 NAPA NAPRT NARS1 NASP NAXE NBL1 NCCRP1 NCR3LG1 NCSTN NDRG1 NDRG2 NDRG3 NDUFV2 NEBL NECAP2 NECTIN1 NECTIN2 NECTIN4 NEDD4L NEDD8 NEFM NELL2 NENF NEO1 NES NEU1 NEU2 NFKB1 NGRN NHERF1 NHLRC2 NHLRC3 NIBAN2 NID1 NID2 NIF3L1 NIT1 NIT2 NKPD1 NLGN2 NLN NLRX1 NME1 NME2 NMT1 NOG NOMO2 NONO NOP2 NOTCH1 NOTCH2 NOTUM NPC1 NPC2 NPEPPS NPLOC4 NPM1 NPNT NQO2 NRAS NRBP1 NRDC NRK NRM NRP1 NRP2 NSDHL NSF NSFL1C NT5DC1 NT5E NUCB1 NUCB2 NUCLEOLIN NUDC NUDT21 NUDT5 NUDT9 NUMA1 NUP210 NUTF2 NYAP1 OAF OAS3 OLA1 OLFML3 OPA1 OPLAH OPRPN ORC1 OS9 OTC OTUB1 OXSR1 P3H1 P4HB PA2G4 PABPC1 PABPC4 PABPN1 PADI1 PAFAH1B1 PAFAH1B2 PAFAH1B3 PAICS PAIP1 PAM PAPSS1 PARD6A PARK7 PARP1 PAWR PAXX PBDC1 PCBD1 PCBP1 PCBP2 PCBP3 PCCB PCDH1 PCDH19 PCDHGB5 PCMT1 PCNA PCNP PCOLCE2 PCSK5 PCSK6 PCSK7 PCSK9 PCYOX1 PDAP1 PDCD10 PDCD5 PDCD6 PDCD6IP PDCL3 PDE10A PDE12 PDE4DIP PDGFA PDGFRL PDIA3 PDIA4 PDIA6 PDLIM1 PDLIM5 PDS5A PEBP1 PEPD PFAS PFDN1 PFDN2 PFDN4 PFDN5 PFDN6 PFKP PFN1 PFN2 PGAM1 PGAP6 PGD PGK1 PGLS PGM1 PGM2 PGM3 PGP PGRMC1 PGRMC2 PHB1 PHB2 PHETA1 PHGDH PI3 PI4K2A PICALM PIGR PIN4 PIP PITHD1 PITPNA PITPNB PKD2L1 PKDCC PKLR PKM PKP1 PKP3 PLA2G15 PLA2G2A PLA2G4B PLA2G4E PLAU PLAUR PLBD1 PLBD2 PLCB3 PLCXD1 PLD2 PLD3 PLEC PLEKHB2 PLG PLIN3 PLK3 PLOD1 PLOD3 PLPBP PLRG1 PLS1 PLS3 PLTP PLXNA1 PLXNA2 PLXNB1 PLXNB2 PM20D2 PMM2 PNN PNP PNPO PODXL PODXL2 POF1B POLDIP3 POMGNT1 PON2 PPA1 PPA2 PPARD PPARGC1B PPAT PPCS PPIA PPIB PPIC PPIH PPL PPM1G PPM1L PPME1 PPP1CA PPP1R12A PPP1R13L PPP1R2 PPP1R7 PPP1R9B PPP2CA PPP2R1A PPP2R2A PPP3CA PPP4C PPP5C PPP6R2 PPT1 PPT2 PRAP1 PRB3 PRCP PRDX1 PRDX2 PRDX3 PRDX4 PRDX5 PRDX6 PREP PRH2 PRKAR2A PRKCSH PRKDC PRKN PRMT1 PRMT5 PRNP PROCR PROS1 PRPF19 PRPF40A PRPF8 PRPS1 PRR4 PRRC1 PRRC2A PRRC2C PRSS12 PRSS2 PRSS22 PRSS23 PRSS8 PRTN3 PSAP PSAPL1 PSAT1 PSMA1 PSMA2 PSMA3 PSMA4 PSMA5 PSMA6 PSMA7 PSMB1 PSMB2 PSMB3 PSMB4 PSMB5 PSMB6 PSMB7 PSMB8 PSMC1 PSMC2 PSMC3 PSMC4 PSMC5 PSMC6 PSMD1 PSMD10 PSMD11 PSMD13 PSMD14 PSMD2 PSMD3 PSMD4 PSMD5 PSMD6 PSMD7 PSMD9 PSME1 PSME2 PSME3 PSMF1 PSPC1 PSPH PTBP1 PTBP2 PTDSS1 PTGES3 PTGFRN PTGR2 PTK7 PTMA PTMS PTPA PTPDC1 PTPN11 PTPRD PTPRF PTPRG PTPRJ PTPRK PTPRN2 PTPRU PTRHD1 PTX3 PUDP PUF60 PUM3 PURA PURB PVR PXDN PXDNL PXN PYCARD PYGB PYGL QARS1 QDPR QPCT QPRT QSOX1 QSOX2 RAB11B RAB14 RAB18 RAB21 RAB27B RAB2A RAB33B RAB3GAP2 RAB4A RAB5A RAB5C RAB6A RAB7A RABGGTA RAC1 RACK1 RAD23A RAD23B RAD51C RAE1 RALY RAN RANBP1 RANBP2 RANBP3 RANGAP1 RAP1B RAP1GDS1 RARRES1 RARRES2 RARS1 RASAL1 RAVER1 RBBP4 RBBP6 RBBP7 RBM12 RBM14 RBM39 RBM4 RBM8A RBMX RBP4 RCC1 RCC2 RCN1 RCN2 RCN3 REG4 RELT REN REXO2 RGMB RGP1 RHOA RIDA RMDN3 RNASE1 RNASE4 RNASE6 RNASE7 RNASET2 RNF114 RNF149 RNF225 RNH1 RNPEP RO60 ROBO1 ROCK2 ROR1 RP2 RPA1 RPE RPIA RPL10A RPL11 RPL12 RPL13 RPL13A RPL14 RPL15 RPL17 RPL18 RPL19 RPL21 RPL22 RPL23 RPL23A RPL24 RPL26 RPL27 RPL27A RPL29 RPL3 RPL30 RPL31 RPL34 RPL35 RPL38 RPL4 RPL5 RPL6 RPL7 RPL7A RPL8 RPLP0 RPLP1 RPLP2 RPN1 RPN2 RPRD1B RPS10 RPS11 RPS12 RPS13 RPS14 RPS15A RPS16 RPS18 RPS19 RPS2 RPS20 RPS21 RPS23 RPS25 RPS26 RPS28 RPS3 RPS3A RPS4X RPS5 RPS6 RPS7 RPS8 RPS9 RPSA RRAS RRBP1 RRM1 RRM2 RSPO1 RSU1 RTCB RTN3 RTN4 RTN4R RTRAF RUVBL1 RUVBL2 S100A10 S100A11 S100A14 S100A16 S100A2 S100A4 S100A6 S100A7 S100A8 S100A9 S100P SACK1H SAE1 SAFB SAPCD2 SARNP SARS1 SBDS SBSN SCARB2 SCCPDH SCFD1 SCGB1D2 SCP2 SCPEP1 SDC1 SDC4 SDCBP SDCBP2 SDF2L1 SDF4 SDK1 SDR16C5 SDR9C7 SEC11A SEC13 SEC22B SEC23B SEC23IP SEC24C SEC31A SEC61A1 SECTM1 SELENBP1 SELENOF SEMA3A SEMA3B SEMA3C SEMA3F SEMA4B SEMA4C SEMA4D SEMA4G SEMA5A SEMA7A SEMG1 SEPTIN11 SEPTIN2 SEPTIN9 SERBP1 SERPINA1 SERPINA12 SERPINA3 SERPINA5 SERPINA7 SERPINB1 SERPINB12 SERPINB13 SERPINB2 SERPINB3 SERPINB4 SERPINB5 SERPINB6 SERPINB7 SERPINB8 SERPINB9 SERPINC1 SERPIND1 SERPINE1 SERPINE2 SERPINF1 SERPINF2 SERPING1 SERPINH1 SERPINI1 SET SETD7 SEZ6L2 SF1 SF3A1 SF3A2 SF3A3 SF3B1 SF3B2 SF3B3 SF3B4 SFN SFPQ SGCE SGSH SGSM2 SGTA SH3BGRL SH3BGRL3 SH3GL1 SH3KBP1 SHMT2 SHPK SIAE SIL1 SKP1 SLC12A2 SLC25A3 SLC25A5 SLC2A6 SLC39A10 SLC39A6 SLC3A2 SLC44A1 SLC49A4 SLC4A8 SLIT1 SLK SLPI SLURP2 SMAP2 SMC1A SMOC1 SMOC2 SMPD1 SMPD3 SMPDL3A SMPDL3B SMR3B SMS SND1 SNRNP200 SNRNP70 SNRPA SNRPA1 SNRPB SNRPC SNRPD1 SNRPD2 SNRPD3 SNRPE SNRPG SNX1 SNX12 SNX2 SNX3 SOD1 SOD3 SORD SORL1 SORT1 SOSTDC1 SPAG9 SPARC SPC24 SPINK4 SPINK5 SPINT1 SPINT2 SPON1 SPRING1 SPRR1A SPRR2A SPRR3 SPTAN1 SPTBN1 SPTBN2 SQSTM1 SRA1 SRCIN1 SRI SRM SRP14 SRP9 SRPX SRPX2 SRRM1 SRRM2 SRSF1 SRSF10 SRSF11 SRSF2 SRSF3 SRSF6 SRSF7 SRSF9 SSB SSR1 SSR4 SSRP1 ST13 ST14 ST3GAL4 ST6GAL1 STAC STAMBP STAT1 STAU1 STC2 STIP1 STMN1 STOM STRAP STRBP STS STT3A STT3B STUB1 STX12 STXBP1 STXBP3 SUB1 SUGT1 SULF2 SULT2B1 SUMF1 SUMO1 SUMO2 SUN2 SUPT5H SYAP1 SYNCRIP SYNGR2 SYNPO SYPL1 TACC1 TACC3 TACSTD2 TAGLN2 TALDO1 TAPBP TARS1 TATDN1 TAX1BP3 TBC1D2B TBCA TBCB TBL1XR1 TCEA1 TCERG1 TCN2 TCOF1 TCP1 TENT5A TES TF TFF1 TFF2 TFF3 TFG TFPI TFRC TGFA TGFB1 TGFBI TGFBR2 TGFBR3 TGM1 TGM3 TGM5 THBS1 THBS2 THOP1 THRAP3 TIA1 TIAL1 TIGAR TIMM13 TIMP1 TIMP2 TIMP3 TIMP4 TINAGL1 TIPRL TJP1 TJP2 TKFC TKT TLE3 TLL2 TLN1 TM7SF2 TM9SF2 TM9SF4 TMED10 TMED4 TMED5 TMED7 TMED9 TMEM109 TMEM132A TMEM165 TMEM167A TMEM205 TMEM33 TMEM40 TMEM43 TMEM45B TMEM97 TMOD3 TMPRSS13 TMTC3 TMX1 TNC TNFRSF11A TNFRSF11B TNFRSF12A TNFRSF1A TNFRSF1B TNFRSF21 TNFSF15 TNPO1 TOLLIP TOM1L1 TOP2A TOR2A TPD52 TPD52L1 TPD52L2 TPI1 TPM1 TPM2 TPM3 TPM4 TPMT TPP1 TPR TPT1 TRA2B TRABD2A TRAP1 TRAPPC3 TREX2 TRIM22 TRIM25 TRIM28 TRIM29 TRIP6 TRPV5 TSC22D1 TSG101 TSKU TSN TSPYL2 TSSK4 TTC1 TTC13 TTC23L TTC38 TTC39B TTC9C TTLL12 TTN TUBA1C TUBA3C TUBA4A TUBA4B TUBB TUBB3 TUBB4B TUFM TUT4 TWF1 TWF2 TWSG1 TXN TXNDC12 TXNDC17 TXNDC5 TXNDC9 TXNL1 TXNL4A TXNRD1 TYMP U2AF2 UBA1 UBA2 UBA3 UBAC2 UBAP2 UBAP2L UBE2C UBE2D3 UBE2I UBE2K UBE2L3 UBE2M UBE2N UBE2R2 UBE2T UBE2V1 UBE2V2 UBQLN1 UCHL1 UCHL3 UCHL5 UFC1 UFD1 UFM1 UGDH UGGT1 UGP2 ULBP2 ULBP3 UNC45A UPF1 UQCRC1 UROD USO1 USP14 USP15 USP19 USP2 USP47 USP5 USP7 UXS1 VAPA VARS1 VASN VAT1 VBP1 VCAN VCL VCP VDAC1 VDAC2 VDAC3 VEGFA VGF VIL1 VIM VLDLR VNN1 VPS13C VPS18 VPS26A VPS28 VPS35 VPS37B VPS4A VSIG8 VTA1 VTN VWA1 VWA2 VWA5A WARS1 WASF2 WASHC5 WDR1 WDR36 WDR45B WDR77 WDR91 WFDC2 WNK1 WSCD1 XDH XPNPEP1 XPO1 XPOT XRCC5 XRCC6 XYLT1 XYLT2 YARS1 YBX1 YBX3 YIPF3 YKT6 YME1L1 YOD1 YTHDF2 YWHAB YWHAE YWHAG YWHAH YWHAQ YWHAZ ZBED1 ZC3H15 ZC3HAV1 ZFHX3 ZFTRAF1 ZG16B ZMYM4 ZNF106 ZNF185 ZNF207 ZNF428 ZNF552 ZNF800 ZPR1 ZYX

Column: mmc5.xlsx-ITO-058M-GENE; mmc5.xlsx-ITO-058M-SYMBOL
Genes (41): ACVR1B ACVR2A AKT1 ANKRD11 APC ASXL1 BAP1 BMPR2 BRAF CACNA1D CD58 CDK12 CNOT3 CSMD1 CUX1 CYLD DAXX DMD ERBB4 FANCD2 FAT1 KDM6A KMT2B KMT2D MAP2K7 MECOM MITF MYOD1 NPAP1 NSD1 NTRK3 PABPC1 PLCG1 PTCH1 RAD50 RPL22 SGCZ SMARCA2 SMO SMTNL2 UBR5

Column: mmc5.xlsx-ITO-045T-GENE
Genes (126): ACVR2A ADAM30 AJUBA AMER1 ANKRD11 APC AR ARAF ARHGAP35 ARID1A ARID2 ATG7 ATM ATRX BCL9L BCOR BMPR2 BRAF BRCA2 BTK CASP8 CASZ1 CCNE1 CD79A CDK12 CDKN2B CEBPA CHD1 CHD4 CIC CLDN18 CREBBP CSF1R CSMD1 CTCF CYLD CYP3A4 DLL3 DMD DOCK8 DROSHA EGFR EP300 EPHA2 ERBB2 FAT4 FGFR2 FGFR4 FH FLT1 FOSL2 FOXP1 GATA6 GPHN GRIN2A HLA-A HNRNPA2B1 HOXC13 IRS2 KANSL1 KCNJ5 KDR KMT2D KNSTRN LRIG2 LRP1B LRRN3 LSAMP MAP2K4 MAP3K1 MAP3K13 MAP3K21 MECOM MSH3 MST1R MYOD1 NCOA2 NCOR1 NEGR1 NKX2-1 NOTCH2 NOTCH3 NSD1 NTHL1 PARD3 PBRM1 PDCD1 PHF6 PIK3CA PLXNB2 PMS2 POLD1 POLE PPP2R3B PTCH2 PTK2 PTPRB PTPRD PTPRN2 RASA1 RB1 RET RNF43 ROS1 RYR1 SETBP1 SGCZ SLCO1B1 SMARCA1 SPEN SPRED1 SRC STAG2 TBL1XR1 TBX3 TCF7L2 TOP1 TOP2A TP63 TSC2 USP28 USP32 USP9X WWC3 ZFHX3 ZMIZ1

Column: mmc5.xlsx-ITO-045T-SYMBOL
Genes (125): ACVR2A ADAM30 AJUBA AMER1 ANKRD11 APC AR ARAF ARHGAP35 ARID1A ARID2 ATG7 ATM ATRX BCL9L BCOR BMPR2 BRAF BRCA2 BTK CASP8 CASZ1 CCNE1 CD79A CDK12 CDKN2B CEBPA CHD1 CHD4 CIC CLDN18 CREBBP CSF1R CSMD1 CTCF CYLD CYP3A4 DLL3 DMD DOCK8 DROSHA EGFR EP300 EPHA2 ERBB2 FAT4 FGFR2 FGFR4 FH FLT1 FOSL2 FOXP1 GATA6 GPHN GRIN2A HLA-A HNRNPA2B1 HOXC13 IRS2 KANSL1 KCNJ5 KDR KMT2D KNSTRN LRIG2 LRP1B LRRN3 LSAMP MAP2K4 MAP3K1 MAP3K13 MAP3K21 MECOM MSH3 MST1R MYOD1 NCOA2 NCOR1 NEGR1 NKX2-1 NOTCH2 NOTCH3 NSD1 NTHL1 PARD3 PBRM1 PDCD1 PHF6 PIK3CA PLXNB2 PMS2 POLD1 POLE PPP2R3B PTCH2 PTK2 PTPRB PTPRD PTPRN2 RASA1 RB1 RET RNF43 ROS1 RYR1 SETBP1 SGCZ SLCO1B1 SMARCA1 SPEN SPRED1 SRC STAG2 TBL1XR1 TBX3 TCF7L2 TOP2A TP63 TSC2 USP28 USP32 USP9X WWC3 ZFHX3 ZMIZ1

Column: mmc5.xlsx-ITO-008T-GENE; mmc5.xlsx-ITO-008T-SYMBOL
Genes (25): APC ATR BCL9L BRAF CXCR4 EPOR FAT4 HLA-C IDH2 KMT2A LRRN3 NT5C2 PARD3 PIK3CA PTEN PTPN13 RACGAP1 RYR1 SMAD3 SMARCC2 SMO SPTAN1 TCF12 TGFBR2 TP53

Column: mmc5.xlsx-ITO-111Ton-GENE; mmc5.xlsx-ITO-111Ton-SYMBOL
Genes (94): ACVR2A ADAM30 AFDN AMER1 ANKRD11 AR ASXL2 ATM AXIN2 AXL BAP1 BMPR1A BMPR2 BRAF CASZ1 CD79A CDH10 CHD4 CNOT3 CREBBP CSF1R CTNNA1 CUL3 CUX1 CYP2D6 DAXX DDX3X DIAPH2 DICER1 DNMT3A EP300 EPHA2 ERBB4 ERF ERG ETNK1 EYS FAP FAT4 FBXW7 FGFR1 FOXO3 FUBP1 G6PD HIF1A IL1RAPL1 IRS2 KANSL1 KLF4 KMT2B KMT2C KMT2D KRT5 LRIG2 MAP3K13 MAP3K21 MCL1 MGMT MSH3 NECTIN4 NRG1 PABPC1 PARD6G PAX5 PBRM1 PDCD1 PIK3CA PIK3R2 PLCG1 PLXNB2 PMS2 POLD1 PTCH1 PTPRD RARG RNF43 RSF1 RUNX1 RYR1 SETBP1 SMARCA2 SMARCC2 SOX9 TACSTD2 TBL1XR1 TG TP63 TSC1 UBR5 USP32 XPO1 XRCC1 ZMIZ1 ZNF703

Column: mmc5.xlsx-ITO-014Tb-GENE; mmc5.xlsx-ITO-014Tb-SYMBOL
Genes (12): ALK APC CREBBP DICER1 ERBB4 FLT4 KRAS MAP2K7 MAP3K1 NBN SEMG2 SOX9

Column: mmc6.xlsx-ITO-_058T-gene
Genes (37): ACVR2A APC ARID5B ATR AXIN1 BARD1 BCL9L BMPR2 BRAF CASP8 CD58 CDK12 CREBBP CTNNA1 CYLD DAXX DROSHA FAT1 FAT4 GRIN2A HLA-A KCNJ5 KDM6A KIT KMT2B MAP2K7 MYOD1 NFKBIE NSD1 PTCH1 RAD50 RET RPL22 SETBP1 TGFBR2 TNFAIP3 ZFP36L2

Column: mmc6.xlsx-ITO-060T-gene
Genes (8): APC B2M KRAS MACROD2 NIPBL PIK3CA PRKN TP53

Column: mmc6.xlsx-ITO-063T-gene
Genes (6): ABL1 APC AR ERBB2 SF3B1 TP53

Column: mmc6.xlsx-ITO-079T-gene
Genes (76): ACVR2A ARID1A ARID5B BCL9L BCOR BRAF CACNA1D CARD11 CBLB CDC50A CSF3R DDX3X DNM2 EP300 EPAS1 EPHA2 ERBB2 ERBB4 ERF FANCA FANCM FAT1 FAT4 FH FLCN FOXL2 GRIN2A HLA-A HNF1A JAK1 KANSL1 KCNJ5 KMT2C KMT2D LATS2 LZTR1 MSH6 MTHFR MYOD1 NF2 NIPBL NSD1 NTRK1 PAX5 PBRM1 PIK3CA PIK3R1 PML POLD1 PPP2R2A PRDM1 RAD50 RARG RET RNF43 RPL22 RPS6KA3 SETBP1 SETD2 SIX1 SIX2 SMAD3 SMARCA4 SMARCD1 SMO STAT5B TET2 TG TOP2A TP53 TSC2 UBR5 ZBTB20 ZFP36L2 ZMYM3 ZNRF3

Column: mmc6.xlsx-ITO-108T-gene
Genes (16): APC BCL9L CCSER1 EGFR EPAS1 ERBB2 ERBB4 FHIT FLT1 NFE2L2 NIPBL PPP2R3B PTPRD RAD54L TG TP53

Column: mmc6.xlsx-ITO-111Tpre-gene
Genes (74): ACVR2A AMER1 AR ARID1A ATR ATRX AXIN2 AXL BMPR1A BMPR2 BRAF BRCA1 BRCA2 CACNA1D CDH1 CDH10 CHD4 CNOT3 CREBBP CTNNA1 CUX1 DAXX DDX3X DNMT3A EP300 EPHA2 ERBB4 ETNK1 FBXO11 FBXW7 FGFR1 FHIT FUBP1 G6PD HIF1A HLA-B HRAS IKZF1 IMMP2L KANSL1 KDR KLF4 KMT2B KMT2C KMT2D KRT5 MAP3K21 MTOR MUTYH NFE2L2 NRG1 PHF6 PIK3CA PIK3R4 PLCG1 PMS2 POLD1 RAD50 RNF43 RPL22 RXRA SETBP1 SF3B1 SMARCD1 SOX9 STAT5B TG TGFBR2 TP63 UBR5 XPO1 XRCC1 ZFHX3 ZNRF3

Column: mmc6.xlsx-ITO-113T-gene
Genes (9): ACVR2A APC ERBB2 FAT4 FBXW7 GNAS JAK1 KRAS TP53

Column: mmc6.xlsx-ITO-179T-gene
Genes (8): BRIP1 CASZ1 CNOT3 NSD1 RNF43 SEMG2 TGFBR2 TP53
